Paper: PMC10761810
Gene lists read by software from the paper's tables and supplementary files (Rummagene). Names were converted to human gene symbols, whatever the organism studied; row order is not kept.

Column: mmc1.docx-0-Ensembl; mmc1.docx-0-Name
Caption: Multimedia component 1
Genes (97): ASAH1 SGPP1 SGMS1 GALC ENPP7 PSAPL1 PSAP GM2A CTSA GLA LAMB1 B4GALNT1 ST6GALNAC6 CERS6 TRAF2 ST6GALNAC3 STS ARSA LAMA1 ACER2 GBA2 IL2 ST8SIA3 ARSK SMPD2 MAP7 ARSJ ARV1 ARSG ARSD ALOXE3 ST8SIA1 SPTLC3 SELP LAMC1 CERK UGCG ARSH SUMF1 GAL3ST1 CREM ST8SIA5 HEXB LYN TEX2 NEU1 DEGS1 CERS3 SGPL1 SMPD4 PPM1L GLB1 HEXA DEGS2 CERS1 SPHK2 KIT TH SGPP2 VAPA GBA1 ST3GAL5 SPTSSA SPTLC1 ARSB SMPD3 BAX SELL NEU3 ARSF FA2H SPNS2 ARSI A4GALT SGMS2 ASAH2 CSNK1G2 SFTPB PRKD1 SPHK1 CERS4 SPTLC2 CERS5 SERINC1 KDSR S1PR1 SPTSSB CERS2 VAPB ACER1 NEU4 ALOX12B PPT1 ST6GALNAC5 ELOVL1 SMPD1 ACER3
